Gene lists read by software from the paper's tables and supplementary files (Rummagene). Names were converted to human gene symbols, whatever the organism studied; row order is not kept.

Genes (1978): A4GALT, AAMDC, ABCA6, ABCA8, ABCA9, ABCB4, ABCC5, ABCC9, ABCD2, ABCD3, ABHD2, ABI3BP, ABLIM1, ABLIM3, ABRA, ABTB2, ACAA2, ACADM, ACADS, ACADSB, ACADVL, ACAT1, ACKR3, ACO2, ACOT1, ACOT11, ACOT13, ACOT2, ACOX2, ACOX3, ACSF2, ACSS3, ACTC1, ACTN2, ACTR8, ACYP2, ADA, ADA2, ADAM19, ADAM23, ADAMTS15, ADAMTS4, ADAMTS7, ADAMTS9, ADAMTSL2, ADAMTSL3, ADAMTSL5, ADCK1, ADCY4, ADCY5, ADCY6, ADGRD1, ADGRL2, ADI1, ADPRHL1, ADRB1, ADSS1, AFAP1L1, AFG3L2, AGL, AGT, AHSA1, AK1, AK3, AK4, AKAP1, AKAP13, AKAP19, AKAP6, AKR1C1, ALAS1, ALDH1A2, ALDH2, ALDOA, ALKBH5, ALPK2, ALPK3, ANAPC11, ANAPC13, ANAPC16, ANGPTL2, ANGPTL5, ANK1, ANK2, ANK3, ANKH, ANKMY2, ANKRD1, ANKRD9, ANO2, ANO5, ANXA11, AOPEP, APLNR, APOBEC2, AQP7, ARAP3, ARGFX, ARHGAP1, ARHGAP24, ARHGAP31, ARIH2, ARL1, ARL15, ARL5A, ARL6IP5, ARMH3, ARMH4, ART3, ART4, ARV1, ASAH1, ASB1, ASB10, ASB15, ASB18, ASB2, ASCC1, ASIP, ASPG, ASPN, ASTN2, ATAD1, ATE1, ATF3, ATF7IP2, ATG4D, ATOH8, ATP11A, ATP13A3, ATP1A3, ATP2A2, ATP5F1A, ATP5F1B, ATP5F1C, ATP5F1D, ATP5F1E, ATP5IF1, ATP5MC1, ATP5MC2, ATP5MC3, ATP5ME, ATP5MF, ATP5MG, ATP5MJ, ATP5MK, ATP5PB, ATP5PD, ATP5PF, ATP5PO, ATP6V0E1, ATP6V1D, ATPAF1, ATPAF2, ATRAID, AUH, AURKAIP1, AVEN, B3GALNT1, B3GALT2, B3GLCT, B3GNT9, B4GALNT3, B4GALT1, BAD, BAG1, BAG3, BAMBI, BANF1, BBS12, BCKDHA, BCKDK, BCO2, BHLHE23, BHLHE40, BICC1, BIVM, BLID, BLM, BLTP3A, BMP10, BMP7, BOLA3, BRINP3, BSG, BST1, BTBD1, BTG2, BUD23, BZW2, C10orf71, C11orf21, C11orf24, C12orf57, C12orf60, C14orf180, C17orf107, C19orf18, C19orf47, C19orf53, C1QTNF1, C1QTNF2, C1QTNF5, C1R, C1orf105, C1orf53, C3, C3orf18, C4orf54, C6, C6orf136, C7, C8orf88, CA13, CA14, CABLES2, CACNA1C, CACNA1G, CACNA2D2, CACNA2D3, CACNB2, CADPS, CALCOCO2, CALHM2, CALU, CAMK2D, CAND2, CAPS2, CAPZA2, CASQ2, CAST, CAV1, CAV2, CAV3, CAVIN2, CAVIN4, CBLB, CBX4, CBY1, CCDC107, CCDC122, CCDC127, CCDC141, CCDC167, CCDC47, CCDC68, CCDC69, CCDC8, CCDC80, CCDC93, CCDC9B, CCL2, CCL26, CCN1, CCN2, CCNB1IP1, CCND2, CCSER1, CCSER2, CD151, CD274, CD276, CD34, CD36, CD38, CD58, CD63, CD81, CDC123, CDC37L1, CDCA7L, CDH13, CDH19, CDH2, CDK18, CEP63, CEP83, CEP85, CERK, CERS6, CES1, CFAP58, CFAP68, CFAP77, CFD, CFH, CFI, CFL2, CFLAR, CGNL1, CHADL, CHCHD10, CHCHD2, CHCHD3, CHCHD4, CHODL, CHPF, CHPT1, CHRDL2, CHRM2, CHRNE, CHSY1, CIAO2B, CIAPIN1, CIB2, CIMAP3, CISD1, CKM, CKMT2, CLDN12, CLEC14A, CLEC3B, CLGN, CLIC5, CLSTN2, CLTB, CLUH, CLYBL, CMC1, CMC2, CMTM5, CMYA5, CNIH1, CNOT11, CNTNAP3, COA1, COA4, COG2, COG5, COL15A1, COL19A1, COL21A1, COL4A3, COL4A4, COL6A6, COL9A1, COLEC11, COLGALT2, COLQ, COMMD1, COMMD10, COMMD3, COPS4, COPS5, COPZ2, COQ10A, COQ2, COQ3, COQ5, COQ6, COQ7, COQ9, CORIN, CORO6, COX10, COX14, COX17, COX4I1, COX4I2, COX5A, COX5B, COX6A2, COX6B1, COX6C, COX7A1, COX7A2, COX7C, COX8A, COXFA4, COXFA4L2, CP, CPEB4, CPLX3, CPNE5, CPNE8, CPT1B, CRADD, CREB5, CRELD1, CRIP2, CRLF1, CRLS1, CRPPA, CRY2, CRYAB, CRYM, CS, CSDC2, CSGALNACT1, CSNK1A1, CSRP3, CTF1, CTNNA1, CTNNA3, CTNNAL1, CTSD, CTSF, CUEDC1, CUEDC2, CUL4A, CUX1, CXCL1, CXCL2, CXCL3, CYB5R3, CYBRD1, CYC1, CYCS, CYGB, CYP1B1, CYP27C1, CYP2J2, CYSLTR2, DAAM1, DACT2, DAG1, DAND5, DAP3, DAPK2, DAPK3, DBT, DCAF6, DCN, DCUN1D2, DCUN1D5, DDO, DDT, DDX1, DECR1, DEFB135, DELE1, DENND5B, DES, DESI1, DGLUCY, DHODH, DHRS7B, DHRS7C, DHRS9, DHX32, DHX35, DIPK1B, DIRAS1, DISC1, DKK3, DLAT, DLD, DLL4, DLST, DMAC1, DMAC2, DMPK, DNAJA2, DNAJA4, DNAJB11, DNAJB4, DNAJB5, DNAJB6, DNAJB9, DNAJC11, DNAJC15, DNAJC19, DNAJC21, DNAJC30, DNAJC5G, DOK5, DOK7, DPF3, DPH5, DPP7, DPT, DPY19L1, DPY19L2, DRC8, DSG2, DTWD2, DUSP19, DUSP3, DYNC1LI1, DYNC2I1, DYRK2, DYRK3, DYSF, E2F6, E2F8, EBF2, EBF3, ECE1, ECH1, ECHDC3, ECI1, ECI2, ECSCR, ECSIT, ECT2L, EDNRA, EEF1A2, EEF1D, EEFSEC, EFEMP2, EGF, EGFL7, EGLN3, EGR2, EHD4, EID1, EIF1B, EIF2B3, EIF3K, EIF5B, ELFN1, ELOC, EMC3, EMC6, EMCN, EMILIN3, ENAM, ENDOG, ENG, ENTPD4, ENTPD6, EOGT, EPB41L4A, EPHA3, EPHA4, EPM2A, EPN1, EPS15L1, ERBB2, ERBB4, ERCC1, ERGIC2, ERVMER34-1, ESRRA, ESRRB, ESRRG, ETFA, ETFB, ETFDH, ETFRF1, EXOC6B, EXOG, EXTL3, EYA4, EZR, F10, F5, FABP3, FAF1, FAHD2B, FAM110B, FAM162A, FAM216B, FAM219B, FAM227B, FAM234A, FAM78A, FAM78B, FAM81B, FARS2, FASTKD1, FASTKD2, FASTKD4, FAT4, FBH1, FBLN1, FBLN2, FBLN5, FBN1, FBXL22, FBXO40, FGF11, FGF12, FGF18, FGF23, FGF9, FGFBP2, FGFR1, FH, FHIT, FHL2, FHOD3, FILIP1, FIS1, FITM1, FITM2, FKBP3, FKBP7, FKBP9, FLACC1, FLNC, FLOT1, FLT1, FMC1, FMO2, FMO4, FMOD, FN3K, FNDC5, FNIP2, FREM1, FRMD3, FRMD5, FRY, FSD2, FSHR, FSTL1, FSTL3, FXN, FXR2, FXYD1, FYCO1, FZD8, GABARAPL1, GABARAPL2, GADD45B, GADD45G, GADD45GIP1, GAL3ST3, GALNT16, GALT, GAPDH, GAS2, GASK1B, GATA4, GATA5, GATA6, GATB, GATD3, GBA2, GBE1, GCAT, GCK, GDE1, GDF11, GDF6, GDPGP1, GEM, GFM2, GFOD1, GGT5, GHITM, GHRH, GIMAP5, GIN1, GINS3, GIPR, GJA3, GJA4, GJC1, GJD2, GLIS2, GLP1R, GLRX2, GLRX5, GMPR, GNG5, GNG8, GNPAT, GOLGA4, GOLIM4, GOT1, GOT2, GPAA1, GPAT3, GPATCH2L, GPC1, GPD1L, GPI, GPR137B, GPR153, GPR17, GPR22, GPR3, GPR4, GPSM1, GPX3, GRAMD4, GRB10, GREB1L, GRIN2A, GRIN2C, GRIP1, GRK5, GRXCR2, GSE1, GSG1L, GSN, GSR, GSTK1, GSTO1, GTF3A, GTF3C6, GTPBP8, GUCD1, GUCY1A1, GXYLT2, GYPE, GYS1, H1-1, H2BC21, HACD1, HACL2, HADH, HADHA, HADHB, HAGH, HAMP, HAND2, HAS1, HAS2, HAX1, HBEGF, HCN1, HCN4, HCRTR2, HDHD5, HEATR5A, HECW2, HEG1, HES4, HEY1, HEYL, HHATL, HIBADH, HIC1, HIF3A, HIGD1A, HIGD2A, HINT2, HJV, HK1, HMGN3, HMOX2, HOGA1, HOMER1, HRC, HRH2, HS3ST3A1, HSD17B12, HSDL2, HSF1, HSF2, HSP90AA1, HSP90AB1, HSPA1A, HSPA1B, HSPA5, HSPA9, HSPB1, HSPB2, HSPB3, HSPB7, HSPB8, HSPE1, HSPG2, HTR2B, HTR4, HTRA3, HVCN1, HYAL1, IAH1, ICA1, ICMT, ID1, ID2, ID3, ID4, IDH2, IDH3A, IDH3B, IER3, IER5, IER5L, IFI27L2, IFNGR1, IFT43, IFTAP, IGF2, IGFBP3, IGFBP7, IGFBPL1, IGSF10, IGSF3, IGSF5, IL11RA, IL15RA, IL25, IL32, IL33, IL5RA, IL6, ILDR2, ILRUN, IMMT, INHA, INHBA, INKA2, INMT, INSYN1, IQCJ, ISCA1, ISCA2, ISCU, ISOC1, ISOC2, ITGA7, ITGAV, ITLN1, ITPRIP, IWS1, IZUMO1R, JAM2, JMJD6, JPH2, KANK1, KATNAL1, KAZALD1, KBTBD13, KBTBD8, KCNA5, KCND3, KCNE1, KCNE4, KCNH2, KCNIP2, KCNJ3, KCNJ4, KCNJ5, KCNJ8, KCNK1, KCNK13, KCNK17, KCNMB2, KCNN2, KCNQ1, KCNT2, KCTD1, KGD4, KIAA0232, KIAA0319L, KIAA1755, KIF13A, KIF1C, KIF21A, KIF26A, KIFAP3, KLHDC8B, KLHL21, KLHL24, KLHL3, KLHL30, KLHL31, KLHL38, KLHL7, KPNA4, KRABD2, KRABD3, KREMEN1, L3MBTL4, LACTB2, LAMA2, LAMB2, LAMTOR5, LAPTM4B, LARGE1, LARP6, LARP7, LCN10, LCN6, LDAF1, LDB2, LDB3, LDHB, LDHD, LDLRAD4, LEPROTL1, LGALS3BP, LGALS8, LGR4, LGR6, LHX9, LIF, LIMCH1, LIMS2, LIN9, LMAN1L, LMO7, LMOD2, LMOD3, LMTK2, LMX1B, LOC124900286, LOXL1, LOXL3, LPAR3, LRIG1, LRMDA, LRP12, LRP5, LRPAP1, LRRC10, LRRC14B, LRRC17, LRRC2, LRRC20, LRRC39, LRRC49, LRRC53, LRRFIP2, LRRN2, LRRN3, LSM1, LSM10, LSM3, LSMEM2, LTAP1, LTBP1, LTBP3, LTBP4, LUM, LUZP1, LXN, LYNX1, LYPLAL1, LYRM7, LYSMD3, MACROD1, MAF1, MAFK, MALSU1, MAP2K3, MAP3K20, MAP4, MAP7D1, MAPDA, MAPK4, MAPKAPK2, MAPKAPK3, MAPRE2, MARCHF2, MARCHF3, MARCO, MARK1, MASP1, MAST2, MAST4, MATN2, MB, MBD4, MBTPS1, MCCC2, MCEE, MCHR1, MCOLN3, MCRIP2, MCRS1, MCUB, MDH1, MDH2, ME1, ME2, MED21, MED9, MEF2A, MEI4, MEOX1, MFN1, MFN2, MFSD11, MGAT5, MGP, MGST2, MGST3, MICOS10, MICOS13, MICU2, MIDN, MIEF2, MIGA2, MIMS1, MINDY1, MIP, MIPEP, MISO1, MITF, MKKS, MLEC, MLF1, MLH1, MLIP, MLPH, MLX, MLYCD, MMACHC, MMP11, MMP15, MMP21, MMP23B, MMRN2, MOCS2, MPC1, MPC2, MPDZ, MPI, MPP3, MRAS, MRC2, MRPL1, MRPL10, MRPL11, MRPL12, MRPL13, MRPL15, MRPL16, MRPL17, MRPL2, MRPL20, MRPL21, MRPL22, MRPL23, MRPL24, MRPL27, MRPL33, MRPL34, MRPL35, MRPL39, MRPL4, MRPL40, MRPL41, MRPL44, MRPL46, MRPL47, MRPL50, MRPL51, MRPL52, MRPL57, MRPL58, MRPS10, MRPS11, MRPS12, MRPS15, MRPS16, MRPS17, MRPS18B, MRPS18C, MRPS22, MRPS23, MRPS24, MRPS27, MRPS28, MRPS30, MRPS31, MRPS33, MRPS5, MRPS7, MRPS9, MRS2, MSANTD3, MSC, MSRA, MSRB2, MSRB3, MT1HL1, MTARC2, MTCH1, MTERF3, MTFMT, MTFP1, MTFR1L, MTHFR, MTIF2, MTIF3, MTLN, MTMR14, MTRES1, MTRF1L, MTUS1, MTUS2, MTX2, MUL1, MUSK, MXRA7, MYBPC3, MYBPHL, MYH6, MYH7, MYH7B, MYL12A, MYL3, MYL4, MYL7, MYLK3, MYO16, MYO18A, MYO18B, MYO1H, MYOCD, MYOM1, MYOM2, MYOM3, MYOZ2, MYPN, MYZAP, NAA40, NACA, NAP1L4, NAXE, NCAM1, NCKAP5L, NCKIPSD, NDUFA10, NDUFA11, NDUFA12, NDUFA13, NDUFA2, NDUFA3, NDUFA5, NDUFA6, NDUFA7, NDUFA8, NDUFA9, NDUFAB1, NDUFAF1, NDUFAF3, NDUFAF4, NDUFAF5, NDUFAF8, NDUFB1, NDUFB10, NDUFB2, NDUFB3, NDUFB4, NDUFB5, NDUFB6, NDUFB7, NDUFB8, NDUFB9, NDUFC1, NDUFS1, NDUFS2, NDUFS3, NDUFS4, NDUFS5, NDUFS6, NDUFS7, NDUFS8, NDUFV1, NDUFV2, NDUFV3, NEBL, NECAB3, NEK10, NEK7, NEK9, NENF, NES, NEURL2, NEXN, NFATC1, NFE2L1, NFIB, NFXL1, NFYC, NGF, NGFR, NHERF2, NHLRC2, NHSL1, NIBAN1, NIN, NIPSNAP2, NIPSNAP3B, NKIRAS2, NKX2-5, NKX2-6, NMD3, NMNAT1, NMNAT2, NMNAT3, NMRK2, NNT, NOAZFP, NOL3, NOMO1, NOMO3, NOS3, NOTCH4, NOX4, NPAS2, NPPA, NPPB, NPR3, NPTN, NQO2, NR0B2, NR4A1, NR4A2, NR4A3, NRAP, NRP1, NRTN, NSMCE2, NT5C1A, NT5DC2, NTAQ1, NTM, NTMT1, NTMT2, NTN1, NTN4, NTNG2, NTRK1, NUBP1, NUBPL, NUCB1, NUCB2, NUCKS1, NUDT16L1, NUDT22, NUDT4, NUDT6, NUDT7, NUDT8, NUTM2A, NUTM2D, NXPE3, OAZ1, OBSCN, OBSL1, OGDH, OGFOD3, OGN, OIT3, OLFML1, OLFML2A, OMD, OPA1, OPA3, OPLAH, OPN1SW, OR10P1, OR4A47, OR5K1, OR6C2, OR6C70, OR8B8, OST4, OTOGL, OTUD1, OXA1L, OXCT1, OXSM, P4HA1, P4HA2, PABPC4, PABPC4L, PACS1, PACSIN3, PAIP2, PALLD, PALMD, PAM, PAM16, PAMR1, PANK4, PAQR9, PARM1, PARVB, PATJ, PBX3, PCARE, PCBD1, PCCB, PCOLCE, PCOLCE2, PCSK6, PCYT1A, PDCD1, PDCD5, PDE1C, PDE3A, PDE4B, PDE4D, PDE4DIP, PDE7A, PDE8B, PDGFB, PDHB, PDHX, PDK1, PDK2, PDLIM1, PDLIM3, PDLIM4, PDLIM5, PDSS2, PDZD2, PEBP4, PERM1, PET100, PFDN1, PFKM, PFKP, PGAP4, PGBD5, PGM1, PGM5, PGPEP1L, PHB1, PHKG1, PHLDB1, PHPT1, PHYH, PI16, PIGK, PIGP, PIGT, PIM1, PIP4P2, PIP5K1B, PKD1L1, PKDCC, PKIG, PKM, PKP2, PLA2G12A, PLA2G12B, PLA2G15, PLA2G2A, PLA2G4A, PLA2G4C, PLA2G5, PLAAT1, PLAC9, PLAG1, PLBD2, PLCE1, PLCL1, PLCL2, PLCXD3, PLD1, PLEKHA2, PLEKHA3, PLEKHA5, PLEKHA6, PLEKHA7, PLEKHF1, PLGRKT, PLN, PLOD1, PLPBP, PLPP1, PLPP7, PLXDC1, PMF1, PMPCA, PMVK, PNMT, PODXL, POFUT4, POGLUT2, POLD2, POLD4, POLDIP2, POLR2J, POLR2L, POLR2M, POLR3GL, POMGNT1, POMP, POP5, POPDC1, POPDC2, POPDC3, POSTN, POTEI, POTEJ, POU6F2, PPA2, PPARA, PPARGC1A, PPFIBP1, PPIC, PPIF, PPIL1, PPM1K, PPP1CC, PPP1R12B, PPP1R13B, PPP1R13L, PPP1R14C, PPP1R15A, PPP1R1A, PPP1R1C, PPP1R3A, PPP1R3B, PPP1R3C, PPP1R3G, PPP2R1A, PPP2R3A, PPP3CC, PPP5C, PPTC7, PRADC1, PRCD, PRCP, PRDM11, PRDX1, PRDX2, PRDX3, PRDX5, PRDX6, PRELID2, PRELP, PRG4, PRKAA2, PRKACA, PRKAG1, PRKAG2, PRKAR1A, PRKG2, PRKN, PRLH, PRMT1, PROB1, PROCR, PROS1, PROX1, PRSS35, PRUNE1, PSAP, PSMB6, PSMD7, PSMD8, PSME4, PTCD2, PTCD3, PTDSS1, PTGDS, PTGES2, PTGES3L, PTGFRN, PTGIR, PTGIS, PTGR2, PTGS2, PTP4A3, PTPN20, PTPN21, PTPRB, PTTG1IP, PTTG2, PVR, PXDNL, PYGB, QPRT, QRFPR, QRSL1, QSOX1, RAB11B, RAB12, RAB15, RAB21, RAB4A, RABGAP1L, RAD51C, RAF1, RAMP1, RAMP3, RAP1GAP2, RARB, RARRES1, RASAL2, RASGRP3, RASL11B, RASL12, RAVER2, RBM18, RBM20, RBM24, RBM28, RBM38, RBMS1, RBMS3, RBPMS2, RCAN2, RCSD1, RD3L, RDH14, RDH5, REC114, RETREG1, REXO2, RGS3, RGS6, RGS9BP, RHAG, RHBDL3, RHD, RHOD, RHOQ, RIIAD1, RILP, RILPL1, RMDN1, RNASEH1, RNF10, RNF122, RNF14, RNF150, RNF207, RNF216, RNF5, RNH1, RNLS, RNMT, ROMO1, ROR2, RP9, RPP14, RPRD1B, RRAD, RRAGD, RTN4IP1, RTRAF, RUVBL1, RYR2, S100A1, S100A13, SACK1G, SAMD11, SAMD4A, SAMM50, SAMTOR, SBDS, SBK2, SBK3, SCAPER, SCARA5, SCGN, SCHIP1, SCMH1, SCN10A, SCN1B, SCN5A, SCN7A, SCO1, SCT, SDF4, SDHA, SDHAF2, SDHAF3, SDHAF4, SDHB, SDHC, SDHD, SEC61G, SELENOK, SELENOW, SELP, SEM1, SEMA5B, SEMA6C, SEPTIN5, SERF2, SERPINB6, SERPINE2, SERPINF1, SERPINH1, SERTAD1, SERTAD3, SERTAD4, SETD3, SFRP5, SFXN4, SGCA, SGCB, SGCD, SGCG, SGSM1, SGTA, SH2B3, SH3BGR, SH3D19, SH3RF2, SH3TC2, SHB, SHD, SHE, SHISA3, SHLD1, SHQ1, SIAE, SIPA1L2, SIRT3, SIRT4, SIRT5, SKIL, SLC12A4, SLC12A7, SLC16A1, SLC16A12, SLC16A5, SLC16A7, SLC19A2, SLC20A2, SLC25A11, SLC25A12, SLC25A20, SLC25A21, SLC25A26, SLC25A3, SLC25A30, SLC25A36, SLC25A4, SLC25A51, SLC26A9, SLC27A6, SLC29A1, SLC29A2, SLC2A12, SLC2A4, SLC2A9, SLC30A3, SLC30A5, SLC30A9, SLC35B1, SLC39A14, SLC39A7, SLC39A8, SLC41A1, SLC45A2, SLC49A3, SLC49A4, SLC4A3, SLC5A1, SLC5A12, SLC67A1, SLC6A6, SLC8A1, SLC9A1, SLCO3A1, SLCO5A1, SLIRP, SLIT3, SLMAP, SLN, SMAD6, SMAD7, SMARCD3, SMCO1, SMCO4, SMIM1, SMIM20, SMIM26, SMIM30, SMPD1, SMYD1, SNAI1, SNAP47, SNAPC5, SNAPIN, SNRNP25, SNRNP35, SNRPC, SNRPN, SNTA1, SNU13, SNURF, SNX22, SNX3, SORBS2, SOX18, SPAG7, SPATS2L, SPHKAP, SPINK9, SPR, SPRY4, SPRYD4, SPSB4, SPTB, SRF, SRL, SRXN1, SSBP1, SSC5D, SSPN, SSTR5, ST3GAL1, ST3GAL4, ST3GAL6, ST6GALNAC4, ST7, ST8SIA5, ST8SIA6, STAM, STAT4, STAU2, STBD1, STC1, STING1, STK33, STK38L, STN1, STOML2, STYXL2, SUCLA2, SUCLG1, SUCLG2, SULT1C4, SUMO4, SUSD1, SUSD4, SYDE2, SYNDIG1, SYNJ2BP, SYNPO, SYNPO2L, TAC4, TACC2, TACO1, TAF7, TANC1, TANGO2, TAPBPL, TAS2R13, TAX1BP3, TBC1D19, TBC1D4, TBC1D8, TBX20, TBX5, TCAP, TCF15, TCF21, TCF24, TCIM, TCP11L2, TCTN1, TEAD2, TECRL, TECTA, TEK, TENM2, TENT5A, TESC, TFG, TGFB3, TGFBR2, TGM2, THAP4, THEM4, THSD4, TIE1, TIMM10, TIMM13, TIMM17A, TIMM21, TIMM22, TIMM23B, TIMM44, TIMM50, TIMM8B, TIMMDC1, TIMP3, TIPARP, TLCD4, TLCD5, TLE2, TLE5, TLL2, TM4SF1, TM6SF1, TM7SF2, TMED1, TMED10, TMED5, TMEM106C, TMEM108, TMEM116, TMEM117, TMEM126A, TMEM127, TMEM141, TMEM143, TMEM14B, TMEM14C, TMEM176A, TMEM176B, TMEM178B, TMEM182, TMEM185B, TMEM200C, TMEM201, TMEM223, TMEM245, TMEM252, TMEM256, TMEM258, TMEM263, TMEM38B, TMEM53, TMEM65, TMEM67, TMEM69, TMEM71, TMEM88, TMOD1, TMT1B, TMX4, TNFAIP6, TNFRSF12A, TNFRSF19, TNNC1, TNNI3, TNNI3K, TNNT2, TNXB, TOGARAM2, TOM1L2, TOMM40L, TP53I11, TPCN1, TPI1, TPM1, TRABD2B, TRAK1, TRAK2, TRAPPC12, TRAPPC2B, TRAPPC3L, TRDN, TRIM45, TRIM54, TRIM55, TRIM61, TRIM63, TRIM69, TRIOBP, TRMU, TRPC1, TRPT1, TSC22D2, TSLIG3A, TSLP, TSPAN12, TSPAN18, TSPAN32, TSPAN9, TSPEAR, TTC1, TTN, TUBA8, TUBB4B, TUBB6, TUFM, TXLNB, TXN2, TXNRD1, TYRP1, UBE2B, UBE2D1, UBE2D4, UBE2F, UBE2O, UBL5, UBR3, UBTD1, UBXN2A, UCKL1, UCP1, UFSP2, UGP2, ULK4, UNC45B, UNC5B, UPK1B, UQCC1, UQCC2, UQCC5, UQCR10, UQCR11, UQCRB, UQCRC1, UQCRC2, UQCRFS1, UQCRH, UQCRQ, UROS, USF2, USH2A, USO1, USP13, USP2, USP28, USP31, USP47, UTS2R, VAMP5, VASH1, VCAN, VCP, VDAC1, VDAC2, VDAC3, VEGFA, VEGFB, VIPR2, VIT, VLDLR, VPS13A, VPS37A, VSTM2L, VWA8, VWC2, VWDE, VWF, WASHC2A, WASHC2C, WDPCP, WDR12, WDR31, WDR37, WDR49, WDR77, WDTC1, WEE1, WIPI1, WNK2, WNT9B, XIRP1, XPNPEP3, XPR1, XRCC4, XTBD1, YAF2, YBX1, ZBTB42, ZBTB47, ZC3HC1, ZCWPW2, ZDHHC11, ZDHHC11B, ZFP3, ZFP57, ZFPM1, ZFPM2, ZNF106, ZNF189, ZNF208, ZNF256, ZNF287, ZNF331, ZNF358, ZNF366, ZNF385B, ZNF404, ZNF415, ZNF423, ZNF480, ZNF511, ZNF563, ZNF584, ZNF622, ZNF629, ZNF672, ZNF684, ZNF697, ZNF728, ZNF772, ZNF780B, ZNF784, ZNF843, ZNF865, ZNF883, ZSCAN30
Column: 41467_2020_20087_MOESM11_ESM.xlsx-Supplementary_Data_8B-FinucaneSEG_Heart_Atrial_Appendage
Caption: S-LDSC. We determined that the non-coding annotations retained the bulk of the overall signals (**8**)  Supplementary Dataset 8

Paper: PMC7721881 (part 29 of 81)
